Source: Rummagene, which extracts columns of genes from supplementary tables. Genes are given as human symbols even where the study used another organism, and not in the table's order.

Genes (24): PLCG1 MAPK1 TEK PDGFB HIF1A PTK2 FGF2 FLT1 PIK3CA CREBBP NOS3 VEGFA PDGFRA AKT1 TIMP2 KDR MMP9 ARNT TIMP3 SMAD1 SRC ANGPT1 MAPK14 FGFR2
Column: Data_Sheet_1.xlsx-S1-CNV-gain-Unnamed_0; Data_Sheet_1.xlsx-S2-CNV-loss-Unnamed_0; Data_Sheet_1.xlsx-S3-SNV-Unnamed_0; Data_Sheet_1.xlsx-S4-LOG_FC-Unnamed_0; Data_Sheet_1.xlsx-S5-HR-Unnamed_0; and 3 more
Caption: with the overall survival of the patients. The multivariate Cox regression analysis (Figure 8B, **Supplementary Table 14**)  The multivariate Cox regression analysis on the risk score and other clinicopathological features of the patients with KIRC  Click here for additional data file

Genes (22): AKT1 PLCG1 ARNT SRC TEK PTK2 FGF2 MMP9 KDR MAPK14 FGFR2 TIMP3 PIK3CA ANGPT1 CREBBP FLT1 MAPK1 HIF1A PDGFB NOS3 TIMP2 PDGFRA
Column: Data_Sheet_1.xlsx-S8-string_interactions-node1

Genes (23): PIK3CA TEK NOS3 ARNT PDGFB TIMP3 KDR CREBBP FLT1 FGFR2 MAPK14 SRC VEGFA TIMP2 MMP9 HIF1A MAPK1 FGF2 SMAD1 PLCG1 PTK2 ANGPT1 PDGFRA
Column: Data_Sheet_1.xlsx-S8-string_interactions-node2

Genes (15): TIMP3 MAPK1 TEK ARNT SRC PLCG1 CREBBP FGFR2 VEGFA MAPK14 HIF1A FGF2 PDGFRA NOS3 PIK3CA
Column: Data_Sheet_1.xlsx-S10-coef-Gene

Paper: PMC8581140
